Gene lists read by software from the paper's tables and supplementary files (Rummagene). Names were converted to human gene symbols, whatever the organism studied; row order is not kept.

Genes (9): C12orf57, C2, C3, C4A, C5, C6, C7, C9, SUPT20H
Column: ja4c14664_si_001.pdf-19-Atom; ja4c14664_si_001.pdf-21-Atom

Genes (7): C2, C3, C4A, C5, C6, C7, C9
Column: ja4c14664_si_001.pdf-38-Atom; ja4c14664_si_001.pdf-42-Atom

Paper: PMC11726563
